Source: Rummagene, which extracts columns of genes from supplementary tables. Genes are given as human symbols even where the study used another organism, and not in the table's order.

Genes (136): RAB8B USP9X PEX11B DECR2 AGPS PEX10 FAR2 CPT1A DAO CROT ECHS1 ACSL4 ACAA2 ACOX2 GSTK1 PEX11A IDH2 TKT MAVS DNM1L MARF1 SLC25A17 MYO5A PIPOX ATAD1 ACAT1 EHHADH ACACB HSD17B4 MUL1 PXMP4 ETFDH PEX7 NBR1 ABCD3 TMEM135 IRS2 PPARD AKT1 MLYCD NUDT19 SLC27A2 PRDX5 TYSND1 PHYH ACSL5 PIK3C3 AUH ETFBKMT RIDA PEX26 HMGCL ARF1 SZT2 ZFAND6 ACOX3 PAOX HMGCR PECR CRAT ACOT8 AMACR ACAD11 GNPAT HSPD1 ABCD1 AKAP11 IRS1 HADHA NUDT7 ACOT6 PEX16 PEX11G MFF ETFB ACSL1 DDO PEX1 ACOXL ECHDC1 SERHL2 PEX5 PMVK DHRS7B PXMP2 HSD17B10 LONP2 SOD1 CPT2 IDH1 EPHX2 ECH1 IVD PEX19 NUDT12 ACOT4 CAT ACOX1 GBF1 ACADL ATM PEX13 MTOR PEX12 HAO2 KCNIP4 FIS1 XDH MVD SCP2 ACADM PRDX1 HSDL2 HADHB ETFA DECR1 ECI1 OPA1 SESN2 AKT2 ALDH3A2 FAR1 IDE MPV17 TRIM37 PNPLA8 ALDH1L2 ACBD5 ACSL3 MFSD2A BDH2 PEX14 VWA8 ECHDC2 ABCD4 GCDH
Column: pone.0363553.s021.xlsx-T041-human_ensembl_gene; pone.0363553.s021.xlsx-T041-human_symbol

Paper: PMC13803888
